Gene lists read by software from the paper's tables and supplementary files (Rummagene). Names were converted to human gene symbols, whatever the organism studied; row order is not kept.

Genes (8): IL6, CXCL2, CCL8, CCL5, HAS1, HAS3, CXCL1, COL1A1
Column: 12967_2024_5263_MOESM2_ESM.docx-1-Unnamed_0

Genes (27): ARHGAP10, IGFBP5, F13A1, DAPP1, NAA16, CA2, BST2, MMD, DYNLL1, FSTL1, SFXN3, ITGB1, HLA-DPA1, FERMT3, ITGA2B, CD300E, RALB, TREM1, DAB2, NCOA4, HLA-DMB, CCL5, MFAP3L, RAB27B, PTGS1, AHCYL2, ITGB3
Column: 12967_2024_5263_MOESM2_ESM.docx-5-Symbol

Paper: PMC11157872
